Paper: PMC12644934
Gene lists read by software from the paper's tables and supplementary files (Rummagene). Names were converted to human gene symbols, whatever the organism studied; row order is not kept.

Column: S003118202510036Xsup005.docx-0-Fragment_No
Genes (8): F9 F5 F3 ATP5PF F2 F7 F8 F10
